Paper: PMC3713167
Gene lists read by software from the paper's tables and supplementary files (Rummagene). Names were converted to human gene symbols, whatever the organism studied; row order is not kept.

Column: v1.xml-Table_1-Genea
Genes (7): TLR4, CREB3L3, CD36, G6PC1, HSPA5, RPS9, PCK1
